Paper: PMC11765388
Gene lists read by software from the paper's tables and supplementary files (Rummagene). Names were converted to human gene symbols, whatever the organism studied; row order is not kept.

Column: ijms-26-00502.nxml-Table_1-Symbol
Genes (7): ACSL4 B2M GPX4 TFRC MT-ND1 NCOA4 SLC7A11
